Paper: PMC12629748
Gene lists read by software from the paper's tables and supplementary files (Rummagene). Names were converted to human gene symbols, whatever the organism studied; row order is not kept.

Column: mmc3.xlsx-DisGENET-Gene
Genes (137): ACE, ACSL1, AGER, AGFG1, AKR1B1, ALB, ALOX15, APOE, ARIH1, ATP1A1, BAD, BDKRB1, BDNF, BECN1, C3, CASP3, CAT, CAV1, CCL1, CCR8, CHRM2, CNR1, COL11A2, COL6A5, CSF3, CYBB, DCAF1, DECR1, DPYSL2, DUOX1, DUOX2, ENO2, EPO, EPOR, FOXO3, FTO, GABPA, GAL, GAP43, GLO1, GPX1, GRB2, GRM5, GSTM1, GSTP1, GSTT1, HCN2, HGF, HHIP, HMOX1, HSPB1, HSPB2, HSPB3, IGF1, IGF1R, IGFBP5, IL10, IL1B, IL6, INSR, IRS2, KIDINS220, LEPR, LPO, LRRK2, MAPK14, MAPK3, MBP, MFAP4, MIF, MME, MMP2, MMP9, MPZ, MTHFR, MTOR, NFASC, NFE2L2, NGF, NGFR, NOTCH1, NOX4, NPY, NRG1, NRP1, NTF3, NTRK1, PARP1, PDE4A, PGF, PLAT, PMM2, PNPLA6, PPARGC1A, PRKCD, PSMD9, PTGS2, PTPN1, RELA, RIPK1, RNMT, ROS1, RPAIN, RPS19, SCG2, SEMA6A, SERPINE2, SGK1, SHH, SIRT1, SLC6A6, SMPD1, SOD2, SREBF1, ST3GAL4, STAP2, TGFB1, TGFB2, TGFB3, THBD, TKT, TLR4, TLR5, TMX1, TNF, TNFRSF11B, TNFSF11, TRPA1, TRPV1, TTR, TXN, TXNIP, UCP2, UCP3, VDR, VEGFA, XIAP

Column: mmc3.xlsx-OMIM-Unnamed_5
Genes (123): ABCC8, ACE, AKT2, APPL1, AQP2, ATL1, ATL3, ATP11A, AVP, AVPR2, BLK, CAPN10, CCR5, CCT5, CEL, CNTNAP1, COA7, CTDP1, CTLA4, DCAF8, DHH, DIAPH3, DNAJC3, DNAJC30, DNMT1, DST, DUT, EGR2, ENPP1, EPO, ERBB2, ERBB3, FDXR, FOXC2, GAN, GCK, GJB1, GJB3, GLIS3, GP1BA, GPD2, HINT1, HK1, HMGA1, HNF1A, HNF1B, HNF4A, IAPP, IARS2, IER3IP1, IGF2BP2, IL1RN, IL2RA, IL6, INS, INSR, IRS1, IRS2, ITPR3, KCNJ11, KIF1A, KLC2, KLF11, LIPC, MAFA, MANF, MAPK8IP1, MCM3AP, MFN2, MIA3, MORC2, MPZ, MTNR1B, MYH14, NDUFS2, NEMF, NEUROD1, NGF, NUDT2, OTOF, PAX4, PDX1, PDXK, PMP22, PON1, PPARG, PRDM12, PRICKLE3, PTPN22, RETN, RETREG1, RFC1, SCN11A, SCN9A, SCP2, SETX, SLC12A6, SLC25A46, SLC2A2, SLC30A8, SLC5A6, SNAP29, SOD2, SPINK1, SPTBN4, SPTLC1, SPTLC2, SUMO4, SYT2, TBC1D4, TCF7L2, TDP1, TECPR2, TFG, TMEM43, TRMT5, TRPV4, UCP3, VEGFA, WFS1, WNK1, YIPF5, ZFP57

Column: mmc4.xlsx-Sheet1-ACHE
Genes (82): ADCYAP1, ADH1C, ADRB1, ADRB2, AHR, AKR1B1, AKT1, ALOX5, AR, BAX, BCL2, CACNA1S, CASP1, CASP3, CASP8, CASP9, CHRM1, CHRM2, CHRM3, CYP1A1, CYP1A2, CYP1B1, CYP3A4, DPP4, F2, F7, GABRA2, GSTM1, GSTP1, HMOX1, HTR2A, HTR3A, ICAM1, IFNG, IKBKB, IL1B, INSR, JUN, KCNH2, KCNMA1, KDR, MAOA, MAOB, MAP2, MAPK8, MMP1, NCOA1, NFKBIA, NOS2, NOS3, NR1I2, NR3C1, NR3C2, OPRD1, OPRM1, PDE3A, PGR, PIK3CG, PLAU, PON1, PPARG, PPP3CA, PRKCA, PRSS1, PSMD3, PTGS1, PTGS2, PTPN1, RELA, RXRG, SCN5A, SELE, SLC2A4, SLC6A2, SLC6A3, SLC6A4, SLPI, STAT1, TGFB1, TNF, VCAM1, XDH
